Gene lists read by software from the paper's tables and supplementary files (Rummagene). Names were converted to human gene symbols, whatever the organism studied; row order is not kept.

Genes (357): ABTB1, ACP2, ADAM23, ADAM29, ADAMTS3, ADAMTSL3, ADGRD1, ADPRH, ADPRM, AKAP1, AKAP9, ALDH2, ANAPC1, ANKHD1, ANKRD40, ARHGAP15, ARHGAP26, ARID1A, ASB4, ASH1L, ASRGL1, ASXL1, ATIC, ATP10D, ATRN, B3GALNT2, BACE2, BBS12, BCAS1, BCO2, BMPR1A, BRCA2, BRIP1, BUB1B, C5, CACNA1D, CACNA1S, CALHM4, CAPRIN2, CASD1, CASP4, CCDC60, CCL25, CCNA1, CCR7, CD53, CDC42BPB, CDC73, CDCA2, CDH1, CELSR1, CERS2, CERS5, CHD6, CHGB, CHRNB4, CKAP5, CLASRP, CLCN6, CNR1, CNTNAP2, COL19A1, COL22A1, COL9A1, COQ6, CSRNP3, CST3, CUTC, CYP20A1, CYRIA, DAAM1, DICER1, DLC1, DLGAP5, DMRT3, DMXL2, DNAAF3, DNAH9, DNAJC17, DNMBP, DNMT3A, DOP1A, DPY19L3, DRD5, DSC1, EBPL, EHMT2, EIF2S2, EIF3L, EIF4A1, EIF4ENIF1, EML4, ESPL1, ETS1, ETS2, EXPH5, FAAH, FAM3B, FASTKD5, FBXO32, FLRT3, FLVCR2, FNDC3B, FNDC8, GABBR2, GBF1, GCM2, GCNT4, GIMAP2, GLE1, GLT8D2, GOLGB1, GOLT1B, GPR45, GPR55, GPX5, GRIN2A, H2AC11, H2BC21, HAVCR2, HCN2, HMG20A, HOXC4, HPX, HRG, HSPBAP1, HTR1F, IFNK, IL16, ITGA3, IVD, KAT6B, KCNA5, KCNE1, KCNIP2, KCNJ5, KIF17, KLF5, KLHDC2, KLHL22, KLHL24, KMT2C, KRT222, KRT73, LAMB3, LCT, LPAR3, LPAR6, LRSAM1, MACF1, MACROH2A1, MAEL, MAP2K5, MAP2K6, MAP7, MARF1, MASTL, MCAT, MCM3AP, MED1, MED27, MEPE, MEX3C, MFSD11, MICALL1, MKI67, MOV10L1, MPHOSPH10, MPPE1, MSTN, MTBP, MTHFD1, MTMR4, MTR, MUCL1, MUL1, MYD88, MYO1A, MYO1B, N4BP2, NDUFB10, NDUFS6, NEIL1, NF1, NFE2L3, NIPA2, NIPAL1, NKD1, NKTR, NLE1, NLGN1, NLRP2, NLRP7, NOL9, NOX4, NPHS2, NR4A2, NRP1, NT5C2, NT5DC3, NTRK3, OAT, OIT3, OLA1, OR7C2, P2RY1, P4HTM, PALS1, PARP6, PCCA, PCDH15, PDE6C, PDE8A, PGK2, PHF3, PIP5K1A, PKDREJ, PLCB1, PLEKHA1, PM20D1, POLI, POLR1B, POLR2B, POMGNT1, POMT1, PPAN, PPIE, PPIL2, PPP1R16B, PPP1R26, PPP1R3A, PPP2R5B, PRDM2, PRKN, PRMT7, PRP4K, PRPF4, PRRG2, PTGER3, PTGR3, PTPN14, PTPRK, PYGO1, PZP, RAB24, RAB29, RALBP1, RANBP2, RANBP9, RARS2, RCSD1, RDH8, RECK, REV3L, RFX2, RFX4, RNF26, RNGTT, RNPS1, RPP38, RSRC2, RTN3, SCYL3, SEC31B, SEMA5A, SERPINI2, SF1, SF3A3, SGMS1, SH3TC2, SIRPG, SLC17A6, SLC26A2, SLC2A3, SLC30A4, SLC30A7, SLC45A2, SLC49A4, SMARCC2, SP100, SP2, SP4, SPTBN4, SRBD1, SRSF6, STAG1, STK35, SUGP2, SUZ12, SVIL, TASOR, TBK1, TCF25, TCF7, TCFL5, TDP1, TDRD3, TERB1, TEX15, TIGD7, TLR2, TM4SF19, TNFAIP3, TNR, TPCN2, TRAPPC3, TRERF1, TRHR, TRIM33, TRIO, TRMT6, TRPM1, TRPS1, TSC1, TSPAN2, TSPO, TTC1, TTF2, TUBA1A, TUBA3C, TULP1, U2AF1, UBE2Z, ULK2, UNC5C, USH2A, UVRAG, VAMP4, WDR6, WDTC1, WNT2B, WWTR1, ZBTB21, ZBTB6, ZFYVE9, ZKSCAN5, ZKSCAN7, ZNF135, ZNF212, ZNF287, ZNF32, ZNF337, ZNF345, ZNF410, ZNF438, ZNF441, ZNF45, ZNF550, ZNF574, ZNF596, ZNF619, ZNF646, ZNF684, ZNF71, ZNF804B, ZSCAN16, ZSCAN5A
Column: 1471-2164-13-500-S3.xlsx-Amplicons_and_Primers-Gene
Caption: and matched WGA using the established T-NGS workflow (for more details see Additional file **3**)  Additional file 3Table S1. Overview of Sample Processing: RainDance Sequence Enrichment, SOLiD Sequencing Library Construction and Sample Indexing, Emulsion PCR and Sequencing. The samples were enriched on the RDT1000, followed by shearing and standard library construction according to the SOLiD 3.0 protocol (Applied Biosystems/ Life Technologies, USA). Six individual libraries were prepared using the enriched gDNA products and indexed with barcodes 1 to 6 (Library IDs 759L, 760L, 761L, 762L, 763L and 764L). Three additional libraries were prepared using the enriched WGA products and indexed with barcodes 9 to 11 (Library IDs 765L, 766L and 767L). To test the performance of each step, the non-amplified samples were pooled before and after the library preparation process. Pre-library preparation pools were created by combining an equimolar portion of the 6 individual gDNA. The samples were pooled together and processed as single samples (Library IDs 768_1L and 768_2L were duplicate libraries that contained six gDNA samples). Post-library preparation pools were created by combining equimolar portions of each individual sample post library preparation. A post library preparation pool was generated before emPCR (Emulsion ID 770em: gDNA samples 1, 2, 3, 4 and 6) and after emPCR (Emulsion ID 792em: gDNA samples 1, 2, 3, 4, 5 and 6). The resulting PCR products were sequenced on a SOLiD 3.0 system using 50 bp fragment libraries. Table S3. CLC Bio SNP Detection Parameters. The following parameters were used for SNP detection through the CLC bio Genomics Workbench (version 3.0): Maximum coverage 50000. Maximum gap and mismatch count 2. Minimum average quality 15. Minimum central quality 20. Minimum coverage 5. Minimum variant frequency (%) 10.0. Variant count threshold 50000. Window length 11. In the non-pooled samples, a SNP with a non-reference allele frequency of 10-90% was considered a heterozygote. A homozygous SNP in non-pooled samples was defined as having >90% non-reference allele frequency. Table S4. Coverage Metrics CLC bio Genomics Workbench (version 5.1). Table S6. Sequence Data Generated Using 454 FLX and Illumina of the same Target Regions (172kb/384 exons). Table S7. Sample Multiplexing Calculation for the RDT 384 Member Panel and SOLiD Sequencing Platform  Click here for file

Paper: PMC3534403
